Paper: PMC4269402
Source: Rummagene, which extracts columns of genes from supplementary tables. Genes are given as human symbols even where the study used another organism, and not in the table's order.

Column: pone.0115097.s002.docx-0-Gene_Symbol
Caption: correlations with the SOFA score, in both WB and PBMC, is included in the **S2 Table**  Correlations between expression in PBMC and WB, and SOFA score.(DOCX)  Click here for additional data file
Genes (250): IL1R2 NCF1 CD8B RPL3 TLE5 OCIAD2 PLEKHF1 KLRF1 ZMYND11 LPAR5 KLRG1 CD27 ARL4C CD79A CCND2 CCL5 PTPRCAP FCMR LTB LAT LRRFIP2 SPOCK2 BCL11B SH3KBP1 GIMAP5 REX1BD BTN3A2 CD320 ITM2A CCR7 ARHGEF18 ESYT1 CD7 LEF1 HP ITPR3 CARD11 SERPINB1 S1PR5 AMPH TCEA3 PTGDR2 GNLY CYB561D1 UBASH3A KLRD1 IL7R MCEMP1 INPP4B FBXO32 FBXO21 RPS4X SAMD3 EVL SH3YL1 CD5 TRABD2A PRAG1 PRF1 SIRPG RAB22A CXCR5 SLC30A1 GPR183 TESPA1 MYC GRAP EPHX2 RUNX3 TLR5 SLAMF6 CD3E CA5B CD79B PVRIG SORT1 DOCK10 BIN1 PLAAT4 ZNF831 MRI1 SLC7A6 SKAP1 GPR18 TCP11L2 GADD45A FLOT1 LYSMD2 TXK ANXA2R PCED1B PLD1 SLC2A3 RAB3IP PTGDS TAGAP ICAM2 IRAK3 STMN3 AKR1B1 HLA-DPA1 PPP1R16B IGFBP7 ECHDC3 KLRB1 KLF12 RPL22 ID3 MAFG LCK ABLIM1 LRRN3 CD96 THEMIS GOLGA8B ETS1 GZMA CDC25B SERINC2 CYSTM1 RASGRP1 JADE2 PKIA RPL21 KLHL3 FCER1A PAQR8 VSIG4 EOMES USP36 PPP2R2B PARP1 ATP6V0E2 LAX1 NOP53 ADARB1 TRANK1 PYHIN1 LILRA5 ADGRG1 DENND2D CD160 PASK HNRNPDL QSOX1 GZMK ATP8B2 MCOLN2 IL32 ESYT2 TRAF3IP3 JAM3 IL12RB1 KAT2A PRKCH CD247 ST6GAL1 STAT4 CCDC102A PLCG1 CD8A LRFN3 FKBP5 NMT2 BTLA MATK NCALD NCR3 LY9 KHDC4 HAPLN3 IL11RA CA4 ATL3 HLA-F P2RY10 FLT3LG MAP4K1 PLEKHA1 GIMAP7 ATM BTN3A3 CTSL CLSTN1 GZMB ITGB7 APRT CCM2 ANO9 BCL2 MAGED1 IRS2 LPIN1 TRAT1 IL2RB LIME1 TMEM204 CD63 ITK CD2 PRKCQ CD6 HLA-DOA SP140 FCRL3 CLEC4D GARRE1 FCGBP HLA-DQA1 MYL6 ZAP70 LDHB NELL2 CD40LG SBK1 BACH2 TGFBR3 GBP4 ZNF827 LTA PDCD7 CD3G FBLN5 S100A12 LPXN CBLB ARG1 HLA-DQB1 HLA-DRB4 GSTO1 TSPO PAOX SH2D1A TCF7 CTSW GRB10 CD3D CARMIL2 PIK3IP1 NOSIP EEIG1 TRADD DYRK2 CX3CR1 DENND11 TMC6 URI1 FYN TNFRSF25 SIGIRR

Column: pone.0115097.s001.docx-0-Gene_symbol
Caption: of genes both overlapping and non-overlapping for each dataset is also provided in the **S1 Table**  Overlapping up- and down-regulated genes expressed in PBMC and WB between patients after intervention.(DOCX)  Click here for additional data file
Genes (249): CD40LG PRF1 LCK CXCR5 USP36 RECK SLC29A2 ITM2A ATP8B2 LAT QSOX1 PTCRA RPS4X MYC OCIAD2 KLHL3 TCP11L2 RPL10A IL1R2 MAP4 ABLIM1 CD8B P2RY10 PCED1B HAPLN3 HLA-DQA1 HLA-F GIMAP5 NCR3 CD320 SPOCK2 SAMD3 GPR18 REX1BD SH2D1A SIGIRR CD79B MRFAP1L1 PRAG1 CLIC4 PRKCH CD6 S100A12 VSIG4 S1PR5 IL11RA KANK3 GZMK SMIM11 SORT1 BTLA EFHC2 CTSL LRFN3 LPAR5 PLCG1 KLRD1 TXK SH3KBP1 SKAP1 GZMA ATL3 COPB2 GOLGA8B CD2 ZAP70 AMPH DOCK10 ENO2 IL12RB1 MATK LUC7L3 PAOX BIN1 FBLN5 CTSW TMC6 MVP PLAAT4 SIRPG WDR45 NCALD ACER3 TRAT1 DYRK2 CCL5 ICAM2 ARHGEF18 ANXA2R ANO9 GRB10 ETF1 RAB3IP PSME2 CCND2 LRRN3 DDHD2 DENND2D MCOLN2 RAB22A LYSMD2 NOP53 CD79A NMT2 TESPA1 PDCD7 CA5B SELENOH TGFBR3 CA4 JADE2 THEMIS IGFBP7 UBASH3A FKBP5 LILRA5 LTA ST6GAL1 LY9 TCEA3 SLAMF6 GSTO1 LTB CUEDC1 PURA NCF1 CD8A ITK EOMES JAM3 SLC30A1 SH3YL1 HNRNPDL PIK3IP1 EVL TRANK1 LPXN IL7R SLC7A6 HLA-DOA CD247 RASGRP1 RPL3 LAX1 TBC1D19 HLA-DPA1 AKR1B1 FLOT1 MRI1 FCGBP CD7 CD3D FYN UBE2F TMEM170B CD63 URI1 CX3CR1 GPR183 BCL11B LRRFIP2 CTSB ZNF589 ACKR1 CCDC102A PTGDS HP FLT3LG ZNF831 CYSTM1 EPHX2 CD5 TSPO SLC2A3 INPP4B TNFRSF25 FBXO32 SERINC2 TAGAP PLEKHF1 ECHDC3 ZNF827 KLF12 CD160 DENND11 CLSTN1 GZMB TMEM106B RUNX3 GADD45A LIME1 TLR9 PLD1 PASK MCEMP1 FBXO21 ARG1 ITGB7 ETS1 AHSP FCER1A PPP1R16B IL32 SBK1 SERPINB1 TRAF3IP3 GIMAP7 MYL6 CCR7 BRF2 LEF1 LDHB ATG7 CARD11 TRADD IRAK3 CD96 ESYT1 PTPRCAP ADGRG1 ARL4C KLRF1 ZMYND11 EEIG1 ITPR3 APRT GBP4 TCF7 SP140 PAQR8 RPL21 LRATD2 BRICD5 TMEM204 STAT4 GNLY CD27 PLEKHA1 CD3E IL2RB GRAP PYHIN1 CARMIL2 MAGED1 PVRIG CDC25B CD3G BCL2 KHDC4
